Source: Rummagene, which extracts columns of genes from supplementary tables. Genes are given as human symbols even where the study used another organism, and not in the table's order.

Genes (7): BAX, BCL2, BDNF, CASP3, GAPDH, ISL1, POU4F1
Column: 13287_2022_Article_3105.nxml--Gene
Caption: the relative expression after normalization to GAPDH. The primer sequences are given in Table **1**  Sequences of primers used in this studyBDNFBCL2BAXCASP3BRN3AISLET1SYNSYTGAPDH

Paper: PMC9375302
